Paper: PMC7896852
Gene lists read by software from the paper's tables and supplementary files (Rummagene). Names were converted to human gene symbols, whatever the organism studied; row order is not kept.

Column: ECAM2021-9473531.nxml--Target_name
Caption: and other XFZY bioactive components with AR, ESR1, PTGS2, NOS2, and other targets, respectively (**Table 2**)  Molecular docking of bioactive ingredients of XFZY and corresponding targetsARPTGS2P1M1NOS2DPP4ESR1PPARGPRSS1
Genes (7): AR, DPP4, ESR1, NOS2, PPARG, PRSS1, PTGS2
